Paper: PMC4349148
Source: Rummagene, which extracts columns of genes from supplementary tables. Genes are given as human symbols even where the study used another organism, and not in the table's order.

Column: peerj-03-788-s009.xlsx-2006_motif1_prolif_51-Gene_Symbols
Caption: from further datasets (Widmer et al., 2012). These lists can also be found in **Data S1**  2006 & 2012 Hoek et al. proliferative gene and invasive gene sets with corresponding gene symbols in our array  Click here for additional data file
Genes (50): S100A1 SLC45A2 PLXNC1 AP1S2 GK INPP4B RENBP CAPN3 TYRP1 GPRC5B IRF4 PMEL TYR RAB38 ST3GAL6 GALNT3 SNCA BCL2A1 MBP LZTS1 GMPR GPM6B ADGRG1 MREG EDNRB CITED1 APOE DCT TFAP2A SOX10 GPR143 PHACTR1 APOC1 RGS20 APOLD1 GREB1 MLANA ITPKB RRAGD PLP1 MITF TNFRSF14 CLCN7 NSG1 GYG2 PLA1A PIR TRPM1 CDK5R1 ERBB3

Column: peerj-03-788-s009.xlsx-2006_motif2_invas_54-Gene_Symbols
Genes (53): SERPINE1 PDGFC PTGFR AXL HS3ST3A1 LOXL2 TPM1 CDH2 AMIGO2 VEGFC PODXL THY1 NID2 LOX PLAGL1 TAGLN INHBA NRP1 EGFR WNT5A TPM2 NUAK1 ABCC3 EHD2 MICAL2 CXCL2 BGN CDH13 ELL2 CCN1 FGF2 PTX3 TGFBI NNMT F3 DKK1 TCF4 DSE FBN1 CRISPLD2 WNT5B PDGFRB THBS1 STC2 ADAM12 CCN2 TNFRSF11B CXCL8 CEMIP IL6 DKK3 COL5A1 FOXD1

Column: peerj-03-788-s009.xlsx-2012_prolif-Gene_Symbols
Genes (52): MICAL1 GPM6B GNPTAB MYO1D DCT RRAGD TNFRSF14 MLANA GALNT3 MITF RAB38 RHOQ ASAH1 PMEL INPP4B DAPK1 RGS20 SEMA6A TYR IRF4 PHACTR1 ZFYVE16 APOE KAZN IVNS1ABP ST3GAL6 RAB27A GYG2 HPS4 TRPM1 ACP5 PIR NR4A3 GPR143 CDK2 GPRC5B ADCY2 SLC45A2 CDH1 CEACAM1 MBP CAPN3 STX7 SIRPA PLXNC1 WDR91 CDK5R1 FAM174B TYRP1 BIRC7 OCA2 C21orf91

Column: peerj-03-788-s009.xlsx-2012_invas-Gene_Symbols
Genes (45): OSMR DPYD LOXL2 CRIM1 COL13A1 FOXD1 NUAK1 SLC22A4 KCNMA1 NRP1 MYOF BIRC3 HS3ST3A1 ITGA3 HEG1 AMOTL2 S100A2 NTM WNT5A THBS1 CDH13 CRISPLD2 EFEMP1 ADAM12 CDK14 TRAM2 FZD2 ZEB1 SLIT2 CCN1 AXL TPM1 FLNB SYNJ2 FST TPBG TNFRSF11B ITGA2 PDGFC FGF2 EGFR TCF4 PODXL F2RL1 TLE4

Column: peerj-03-788-s008.xlsx-312_SAM_fdr_10_txt-symbol
Caption: (208 upregulated and 104 downregulated). These data can be found in Files S1 and **S2**  312 identified Illumina probes significantly altered by siCITED treatment  Click here for additional data file
Genes (278): OLFML2A UHRF1 PLAUR S100A13 FAM111A C1QTNF1 TNFRSF19 FAABTP NELL1 URI1 FBXL12 VAMP5 AIM2 ADAMTS1 ADAMTS5 BOD1 SGCD TRIM13 PAXX IQCC ALDH1A1 ATP1B3 RAB38 FBXO5 KLF11 CDKN3 NNMT MPC1 CARD8 LGALS3 MEF2C FAT1 MET CDKN1C TOMM20 VASH1 LSM7 RAB32 SERTAD4 SIPA1L2 KRTAP10-10 PDXP CEP78 PTTG1 SSX4B CTNS CRK SLC35F1 BCL3 HMGCS1 BRCA1 RRM2 SEMA3C C10orf90 PHGDH ACTA2 PRAME PPIC ERCC5 LRIG1 FAM20C OPN3 DIPK1B ACP5 QDPR MIMS2 GAB2 JUND DBNDD2 TPRG1L VGLL4 SERPINA3 MSMO1 KAT6A SESTD1 GPC4 CYB561D1 CYB5D2 PAGR1 ATP11B PODXL2 ARMCX1 RUMY1 CNIH2 CIITA ATMIN ANXA2 IGSF11 CREB3L2 SEC62 ZNHIT6 SLC22A23 MT2A FAM3C HEATR5B PTPN1 RNASEL STK32A GINS3 FANCG RAB5B ADARB1 MBTPS1 CAPN3 BNIP3 DMRT2 LRP3 FAM20B PGAM1 KRR1 TMEM120A MITF HBP1 ITPKB PTPMT1 LMCD1 EDNRB TADA2B TYSND1 ADCY1 SLC16A3 RFX5 CRYL1 JARID2 UGT2B11 ZWILCH EXOSC1 KDM3A ENPP2 PRMT3 MSRB2 SIRPA PNKD EEF1A2 CATSPER1 NFATC3 TRIP13 CTSO ATP9A OTUD6B NTSR1 SPRR2F CLIP3 KIF15 RFC3 MC1R SSX2 POPDC1 EFHD2 GPM6B STX7 TDRD7 PIK3R2 LARS1 THOC3 SEMA5A TSEN15 FOXN3 SLC36A1 FOSL1 RBSN ANGPTL4 UFSP1 SLC35D4 CALU FABP7 ERCC3 CIRBP NPAS2 POC5 GID8 NSMF H2AC18 SPINK1 RNF44 ME1 LUM ZNF277 CHFR LSR TMEM47 GLTP PBK ADA SPOCD1 RAB11FIP2 MAP2K4 NGRN UNKL PLEKHH1 CCNB1IP1 NCALD ZBTB20 SNAI2 H2AC19 ATP8B2 TMEFF2 DEXI GLMP RNF130 NFIA TCEA1 PGCKA1 FOXO1 TRIOBP MED30 SLC25A4 MAP2 SGK1 SEMA6B NFKBIA ACOX2 TENT5B LETMD1 RRP12 MLANA EVA1C IL27RA ANXA4 CMTM3 STAMBPL1 CARM1 UGT2B7 MYLIP COPG2 TAGLN2 HEPACAM HOXD1 ATP5F1A STIM2 YPEL5 DNMT3B TMEM64 DRAP1 WDR54 INPP4B HMGA1 GALNT11 POLE2 IGFBP6 SAPCD2 PPP3CB SKA2 SQLE SERPINB8 GHDC WSB1 SYBU FLAD1 HMGCR CEMIP2 AKR1C3 DUSP22 PDCD6 SORCS1 AHR MYO1D RASSF7 IFI16 HIRIP3 DUSP1 FLNB MTFR1L FGL2 SPIRE1 GBA1 TRIM44 B4GALT5 WIPI2 RP9 KIF14 PRDX6 TCEAL3 TMPO CITED1 FAM199X ZNF275 BLCAP

Column: peerj-03-788-s008.xlsx-312_SAM_fdr_10_txt-ILMN_Gene
Caption: (208 upregulated and 104 downregulated). These data can be found in Files S1 and **S2**  312 identified Illumina probes significantly altered by siCITED treatment  Click here for additional data file
Genes (261): VGLL4 WIPI2 PPIC FABP7 NELL1 DRAP1 RAB32 RAB38 LETMD1 FOXN3 HMGA1 MET LRIG1 STK32A ITPKB MBTPS1 CNIH2 BLCAP BCL3 IQCC B4GALT5 DIPK1B RFC3 TDRD7 LSR TMEFF2 CYB5D2 MEF2C GALNT11 SLC16A3 SORCS1 DEXI ME1 PTPMT1 GINS3 CTSO SKA2 ZNF275 MITF KIF15 IGSF11 MAP2K4 SPIRE1 ADA ANXA2 PBK PDCD6 LMCD1 HIRIP3 TMEM120A MLANA STIM2 GBA1 GHDC ERCC5 UGT2B7 UHRF1 PTTG1 IFI16 RRM2 TAGLN2 ZNF277 FLAD1 NFATC3 MSRB2 HEATR5B RNF44 SPRR2F KRTAP10-10 UFSP1 AHR H2AC19 SPINK1 RFX5 RASSF7 MYLIP PLAUR SSX2 SIRPA H2AC18 DUSP22 RAB11FIP2 NPAS2 PNKD ANXA4 CRYL1 TRIOBP MTFR1L PPP3CB SERPINB8 MPC1 LUM TADA2B SGCD TPRG1L ADAMTS1 TOMM20 FBXO5 LGALS3 UGT2B11 KRR1 FOSL1 HOXD1 INPP4B SNAI2 SERPINA3 AKR1C3 PGAM1 ACP5 LRP3 CATSPER1 ATP9A CHFR CARD8 NCALD BOD1 FLNB TMEM47 KIF14 S100A13 MC1R CIRBP MSMO1 CMTM3 CEP78 TMEM64 PRMT3 ERCC3 FAM20B PIK3R2 CAPN3 SERTAD4 SLC36A1 FBXL12 SSX4B FOXO1 RRP12 PODXL2 MAP2 ZWILCH DNMT3B TRIP13 SEMA3C STX7 TRIM13 ATP1B3 CRK AIM2 GAB2 RP9 JARID2 POPDC1 FAM20C EXOSC1 ALDH1A1 VAMP5 ENPP2 COPG2 SESTD1 LSM7 ATP11B RBSN CYB561D1 FAM111A DUSP1 NNMT CITED1 ACTA2 SQLE EDNRB MED30 LARS1 IL27RA WDR54 MT2A NFIA ADCY1 PLEKHH1 TCEAL3 SYBU CIITA ZBTB20 TNFRSF19 ATMIN GLTP TENT5B NSMF ATP5F1A TYSND1 CREB3L2 KLF11 FGL2 CCNB1IP1 HBP1 IGFBP6 ADARB1 OTUD6B CDKN1C QDPR HMGCS1 TMPO MYO1D DBNDD2 KDM3A FAM3C CARM1 SLC25A4 C1QTNF1 NTSR1 FAT1 EFHD2 RNASEL RNF130 SEMA5A CLIP3 YPEL5 ANGPTL4 SLC35F1 TCEA1 KAT6A TRIM44 CTNS PTPN1 CDKN3 RUMY1 DMRT2 CALU PRDX6 STAMBPL1 ARMCX1 RAB5B HEPACAM ACOX2 CEMIP2 SGK1 FAABTP PRAME SEC62 SEMA6B GPC4 NFKBIA JUND FANCG VASH1 ATP8B2 POLE2 SPOCD1 BNIP3 OLFML2A OPN3 GPM6B PDXP NGRN EEF1A2 WSB1 BRCA1 SIPA1L2 PHGDH ADAMTS5 THOC3 HMGCR

Column: peerj-03-788-s007.xlsx-1009_fdr_10-symbol
Caption: the siRNA experiment (208 upregulated and 104 downregulated). These data can be found in **Files S1**  1009 identified Illumina probes significantly altered by TGFβ expression  Click here for additional data file
Genes (806): TNFRSF14 MID1 TDRD7 RALB IER5L TRIP6 GFPT2 PLSCR3 TBC1D16 PTGIS AMMECR1 MAP2K1 ST3GAL6 ADD3 MCOLN2 GPX4 DYNLT1 ANTXR2 TGFBR3 PRDM1 RAB38 BPGM DOCK10 HHEX ARFGAP1 MCUB HERC3 TNFAIP6 LZTFL1 CHAMP1 MIMS2 FUT8 GOLPH3 RELL1 ADAM19 PLEKHF1 CDK5RAP2 SYNJ2 CST3 THBS1 NET1 NKX3-1 WIPF1 SP110 SLC18A1 SNAPC1 CKLF CYB5R2 HPS5 MAP3K1 MBOAT1 C6orf58 RIN2 DCAF12 PARVB SCAMP3 ITGA5 TMEM140 BBX CNOT8 SMOX LMO4 DAB2 TMEM154 OAS1 CDK6 AHNAK SERPINB2 TPST1 CERT1 GPAM BCAR3 LYPD1 ANGPTL4 KYNU ROPN1 SMARCA2 RASD1 LAMB3 PDGFD ACOT7 P2RY6 HSPA2 FJX1 APP IL11 NOL6 KIAA2013 RPS24 ZYX RAP1GAP2 PLPPR5 DUSP10 LRIG3 TBL1X ST6GAL1 DIPK1A OTULINL FGF13 LPXN SLC20A1 NIPAL3 LINGO2 SOCS5 ACSS2 FRMD8 HACL2 MC1R WLS ETV4 LRATD2 THYN1 AGPS SDCBP RPRD2 LTBP3 GOLIM4 BEX4 ANGPT1 ERLEC1 ZBTB42 IER3 SCARA5 IGFBP5 PLPP1 TEAD2 SASH1 CALD1 COL7A1 PRKCH NR4A2 RASL10A PLAT NCK2 JUN EGR2 IFI27 CD82 STAT1 SLC67A1 CALM3 SPOCD1 CTXN1 ETS1 CDKN2B GABARAPL1 GRB10 RAB40B KLHL26 F11R MX1 PRNP S100A2 TP53I3 NOP56 PTK2 RNF213 SLC39A8 CNST LIF LEF1 ZDHHC14 IFI16 FCER1G LYSMD2 MAP3K4 JAG1 IDS CAV1 KCNIP3 GPD1L PLOD2 RAB3IL1 TMEM41B RRAGD GABBR2 SLC2A1 NPC2 LONRF2 PLS3 CHN2 MTCL2 ZBTB35 PTGS2 ST6GALNAC3 HTR2B PLGRKT GNG11 SMARCA4 FGFRL1 EEIG2 SOX4 FHIP2A MARCKS SMAD3 RUNX3 P4HA2 FURIN FBXO2 WEE1 TSPAN10 RXRA UGT8 INPP4B SMAP2 PBK IFIT3 EPS8 CDC42SE1 SLC3A2 IGSF11 SLC7A11 CDK2AP1 MXRA7 GYG2 SLC25A24 SNX10 TMEM45A TCN1 STK24 IFNGR2 TRIM25 NRP1 METRNL SETDB2 SLC7A1 FERMT1 MEF2C PTGFRN ETFB MVB12B CERK AXL OLIG2 GAL3ST4 SLC43A3 BAIAP2L2 PARP8 CCDC97 KRT81 EYA4 UBE4B ARHGEF2 FKBP11 STEAP3 SWI5 TRIM2 HELZ2 EIF2AK2 CITED2 LAPTM5 SLC29A4 DHRS2 C1orf115 SLC45A3 C7 KLF6 BRSK1 PFKP SCMH1 KPNA4 FCMR IGFBP7 KLHL24 PSAT1 ABCF1 ASB9 SHMT1 HLA-DMA PLIN2 PPP1R2 STK32B SERTAD2 TBC1D4 RFTN1 TYRP1 PLEK2 DBNDD2 HIF1A CLIP1 SMAD6 RCAN1 NDE1 ARHGAP15 CHST7 CBX4 TSKU IRF4 LARP6 SERPINA1 DNMT1 TSC22D1 PLEKHA2 PNMA1 TBPL1 PDLIM3 COL4A1 UBASH3B CPXM1 DDR2 GHR SPIN4 SLC35F2 AEN COL18A1 PPWD1 LAT COA6 NSG1 SNURF PPARGC1A CCDC102A IGFBP6 VGLL4 EXOSC10 MYO1B PLEKHG3 ACO1 RBM47 PPM1F FHL2 ANXA10 HERC5 UBAP1 EDNRB CCND3 PARP9 CCL20 CD151 SERTAD4 CD58 CYTH1 TNIP1 IRF2BP2 CDK14 CDH2 APOD F2R SIGMAR1 NEDD4 CSRNP1 AGK UQCRC1 YTHDF3 ESRRG PCNX2 SAMD11 PYROXD2 CEBPB VPS16 FAM107B UBE2F FAP MAP1B CD59 S100A4 WIPI1 RHOJ FAM3C ALDH9A1 CDKN1A SERPINA3 C19orf12 ZSWIM4 DAAM1 BNC2 LRRC49 TPM1 CBL UHRF2 SEC13 PPP1CB GLDC EPRS1 SCRG1 CD24 DUSP1 INAVA YAP1 FABP7 CDCA7 ALKBH8 NLGN1 IL7R PARP12 RNF8 TXNRD1 MOSPD2 CITED1 SGSH SUV39H1 CDH19 SNRPB2 PCBP1 UBE2J1 ID3 NMD3 BNIP3L ELOA TMT1A TEX2 RAB17 LRRC8D ZFAND6 KCNG1 ITGA3 SPRR2F MMD RHOB CCND1 MPZL1 ABCB9 NCALD DPYSL2 CDC42EP4 SHISA5 DNAL4 MND1 IFIT2 SLC25A15 RPS6KA5 RPUSD3 CMTM7 SEMA5A CLN3 NT5E FLOT1 QDPR BTC MAD1L1 PPP4R1 PCMTD1 TNFRSF12A CNIH3 SRPX NR0B1 HSPBP1 SLC25A4 HNRNPA0 TAX1BP1 TAGLN2 BAIAP2L1 FAR2 CDC25B ERCC1 LMNA HMGB3 MSRB2 SMN1 CCDC34 CTNNB1 AASDHPPT SEC14L2 SMIM14 DPYSL3 ASAP2 STX3 NUAK1 MBP NOTCH3 GOLT1B YIPF5 ASAP1 VEGFC STC1 SLC16A6 ITGB3 DSE ADCY1 JARID2 OSGIN1 SNCA WNT5A GBP2 NRIP1 DKK1 CTDSPL LGR6 MARCHF2 SRI CLDND1 GLI2 ETV5 PYCARD HOXB8 CAVIN1 RNF125 PALLD NCS1 NCOR2 RASL11B MOB4 RNASET2 GAD1 STRA6 MEX3B SLC30A1 FAM89B RNF182 TGFBI SIRPA FSTL3 ELOVL4 IRF9 MCM4 GAS2 MFAP2 SAT1 CXCL8 TAX1BP3 FRMD6 KRT10 DAZ4 KDM5B FASTKD4 FAM117B LAMP2 SGK3 TAP1 HFE GPR68 EIF5B MAMLD1 RASSF4 SPECC1 SOX9 LPAR6 TIMP2 YPEL3 PPP2R3C B4GALNT1 STAT2 MTFMT MARCKSL1 CARD10 PTBP3 ANXA1 GEM SNRPN PLPP2 TLN2 PROSER2 INO80C PDLIM7 PHLDB1 SERTAD1 SPHK1 TFPI2 MEIS2 CNOT12 PFKFB4 COBLL1 TPST2 SGCE EMP1 RUNX1 TUBB3 CXXC5 IL1A ELOVL6 STARD13 PCDH7 BCL6 SOWAHC ARAP3 AMACR SCG5 STXBP5 TP53INP1 SLC22A23 KANK4 POU3F2 MAPKAPK3 GDF15 CTC1 LIN28B SMAD7 SLAIN1 KRT17 SLC20A2 IQCK DDR1 MYOF PAPPA PRKCA PPP1R15A DAZ2 LEMD3 PMEPA1 PNKD TTC3 BEX1 CABLES1 DCT TENT5A MCL1 CEP41 BTBD3 SIPA1L2 CCN2 OAS2 IFITM2 ATOSB TIMM22 SH3KBP1 LRPAP1 FOSB GNAI2 NPTX1 ABCD1 CEBPD GAS2L3 PTPRU GADD45A EPHB1 MTHFS TFIP11 ARL5A RARA GALNT1 GNPDA1 CEACAM1 LRRK2 TCFL5 SUGCT KAT2B ID1 SEMA3A LHFPL2 ARHGDIB PDZRN3 IFFO2 CRLS1 SHROOM3 ART3 RHOU THEM6 ASNS SHC4 MINDY1 NT5DC2 HOXA5 TGFA ATP1B1 PXK ACTN4 SKAP2 EVA1A CBR3 SLC39A14 S100A16 PHACTR4 DHX33 PUDP NUCB2 ATP6V0E2 CCDC117 SLC38A6 ENC1 TLE1 ZNF365 VLDLR PLAUR SOX2 PCDH17 CTHRC1 MYO18A PLPP4 RXRG LTBP2 GPM6B TFAP2A S100A13 TIAM2 NSMAF CLDN1 GRB14 SLC25A37 OASL C10orf90 TBX3 ZCCHC9 ENTR1 SUGP2 DNAJB2 ARFGAP3 TGIF1 SSR4 SPRY4 FAT1 FAM53B DLX1 LIMS1 TMEM167A CREB3L2 OSBPL10 PLEKHA3 PIK3CG BTBD16 SLC31A1 SGK1 IFIT1 LSS TNFAIP1 PLEKHO2 PITHD1 SLC39A10 SLC12A8 UGCG NQO1 LYRM7 IRS2 CNEP1R1 CHRNA9 IGSF3 KRTCAP2 SNAI2 SOCS2 IFITM3 TCF12 GLIPR1 SH2B3 MNDA FOXRED2 PEG10 ALX1 SFRP1 CCNO PAPSS1 RGS10 CLPP EPHX4 BMPR2 ALOX5AP MLLT11 ITGA2 CCL2 UCN2 AMOT ITPRIP IL1B MITF LFNG FLRT3 SLC2A12 CEMIP2 CAV2 SLC12A9 PGBD1 MPRIP APOBEC3G CALB2 PODXL PAQR8 DDAH2 CMTM3 TIMP3 EHD4 KRT6B C1orf198 RAB31 SLC1A4 TDG TPMT HERC6 DTNA MAF ANXA5 YIPF6 MYC FAM20C SNTB1 IRAK2 VEGFA SPRR2D LRRFIP2 GPHN PXYLP1 SH3RF1 S100A3 GGH PON2 SOBP MYH10 IFNGR1 BLVRB TOX2 NETO2 TMEM171 C1QTNF3 SPP1 IFI44L EVI2A RGS20 ROPN1B IRF7 BHLHE40 ANKRD11 DBNDD1 PTHLH KANK1 FNDC3B PLEKHA1 YPEL5 VCAN TIMP1

Column: peerj-03-788-s007.xlsx-1009_fdr_10-ILMN_Gene
Genes (782): RELL1 RHOU NET1 EIF5B LAMB3 TRIM2 PLPP1 NMD3 WIPF1 TLN2 CALM3 CEBPB BEX1 FGFRL1 S100A16 SGK3 ITPRIP GPX4 IFI16 ARHGAP15 GOLPH3 ABCD1 IFFO2 ARAP3 PTGIS SNAI2 SMAD6 FJX1 PTHLH LAMP2 EEIG2 SMAD7 TXNRD1 PRNP PAPPA DHRS2 SLC2A1 BPGM NCALD SSR4 KYNU SOCS5 NR0B1 CCDC102A SOWAHC GPHN DDR2 GALNT1 ITGA2 SNRPB2 TRIM25 HOXA5 PLEK2 MTHFS CDH2 RPUSD3 MAP2K1 MARCHF2 PLEKHA3 DNMT1 PAPSS1 PLAUR SERTAD1 HHEX TFAP2A LYPD1 CCL20 CNOT8 NCK2 GOLT1B KDM5B CLIP1 CALD1 QDPR CD151 SETDB2 CD59 LONRF2 PDLIM7 RXRA CDK5RAP2 PMEPA1 AXL CCDC117 S100A4 CCN2 SLC39A8 FHL2 THBS1 BAIAP2L2 MAPKAPK3 VPS16 NCOR2 CARD10 MEF2C TMEM167A FUT8 RFTN1 LAT RNF213 TP53INP1 IGSF3 PHACTR4 CBL NT5E PLS3 GGH PTGS2 TDRD7 KRT6B SIGMAR1 HERC6 SIRPA KPNA4 EPHX4 PGBD1 SMOX PHLDB1 SFRP1 CAV1 SERPINB2 SPOCD1 UHRF2 RHOJ SCRG1 HTR2B CLDND1 IL1A LIMS1 ARHGEF2 LMO4 STAT1 AMACR OLIG2 GHR HNRNPA0 TIMP3 LARP6 IQCK SLC29A4 OSGIN1 DDAH2 CXXC5 SNURF CTNNB1 KANK4 SLC67A1 CALB2 ITGB3 LEMD3 STARD13 ANGPTL4 BBX KCNIP3 SLC25A15 HERC3 TUBB3 ELOA CMTM7 MPRIP DTNA IRF2BP2 CREB3L2 RASSF4 COL4A1 CEMIP2 IGSF11 CXCL8 TBL1X MND1 CCND3 ITGA5 MAD1L1 CLDN1 STXBP5 DHX33 MNDA NR4A2 SCMH1 PNKD SH3RF1 LMNA NSMAF ST6GALNAC3 IDS SLC25A24 TFIP11 CDKN2B MAP1B NOL6 DPYSL2 C1QTNF3 FNDC3B EPRS1 P2RY6 DCAF12 GBP2 KRTCAP2 SHC4 LRPAP1 JARID2 TAX1BP3 AMMECR1 SDCBP FKBP11 SCARA5 CTXN1 CD82 TGIF1 FAM3C CBR3 SLAIN1 DOCK10 TGFBI COBLL1 PTPRU CD58 CAV2 PLPP2 SP110 ETS1 DYNLT1 FCER1G COL7A1 ELOVL6 TPMT EHD4 SLC7A11 ZNF365 GRB14 BEX4 SRI PCBP1 PBK ZBTB42 SAT1 RPRD2 FAT1 TBPL1 NIPAL3 SGSH PON2 ETV4 TYRP1 PCMTD1 SEC14L2 WLS SGCE EMP1 TNFRSF14 ANGPT1 CAVIN1 TAGLN2 TENT5A RGS10 TNFAIP6 CMTM3 SCG5 PARVB CNEP1R1 OAS1 KRT81 CDK2AP1 NOTCH3 MOB4 ID1 ATP1B1 SOX4 IFITM2 ALX1 MYH10 PLOD2 TDG GAS2 PPP2R3C HSPA2 RASL11B NUCB2 DKK1 SAMD11 MTFMT SLC12A9 YTHDF3 SIPA1L2 TMT1A IRS2 CERK COL18A1 TAX1BP1 NDE1 IGFBP5 PLPP4 ATP6V0E2 CBX4 PRKCH TMEM140 STK24 CDKN1A UCN2 PEG10 FRMD6 FGF13 ZSWIM4 STK32B GPAM DSE SLC12A8 RUNX1 FLRT3 ENTR1 PXK SHISA5 SNAPC1 LYSMD2 PLEKHA1 KRT10 SMARCA4 MSRB2 HPS5 GFPT2 APOD PTGFRN ACOT7 MEIS2 KCNG1 PPP1R2 MAP3K1 LTBP2 PXYLP1 TEAD2 PLAT CRLS1 VEGFC WIPI1 MVB12B IRF4 LZTFL1 ITGA3 DNAJB2 SEC13 SLC7A1 SPRY4 HSPBP1 SLC39A14 DBNDD2 SEMA3A LRATD2 TSC22D1 TMEM45A IL11 VEGFA YAP1 MCL1 KLHL26 MCOLN2 SHROOM3 SLC31A1 DPYSL3 BCAR3 LRRC49 APOBEC3G MLLT11 SLC3A2 YPEL3 IGFBP7 TMEM154 ASAP1 SASH1 ACSS2 UBAP1 SERPINA1 AGK ALKBH8 SLC22A23 SLC18A1 TCN1 SMAD3 RAB3IL1 LFNG CCDC97 S100A3 WEE1 SLC1A4 IFNGR2 SLC38A6 SERPINA3 GLI2 IL7R CHN2 SLC39A10 TBC1D4 UGT8 APP KAT2B BRSK1 FLOT1 SOBP SLC2A12 IFIT1 FHIP2A ATOSB TGFBR3 EXOSC10 AASDHPPT FAM89B FAM107B FAM117B RAB38 PALLD TBC1D16 NCS1 PLEKHF1 KLF6 ART3 JAG1 UQCRC1 MOSPD2 CEP41 PTK2 PPWD1 PARP12 TRIP6 TP53I3 ARHGDIB LPAR6 MAP3K4 FABP7 PLEKHO2 NEDD4 PDZRN3 OASL SKAP2 PPP4R1 SOCS2 TIMP2 SOX2 PRDM1 TNFAIP1 CSRNP1 RAP1GAP2 MMD RCAN1 GOLIM4 LGR6 LINGO2 FAM53B SLC25A4 LIN28B MX1 ST6GAL1 ZFAND6 TPM1 DNAL4 IFI44L BNIP3L STC1 CDK14 RPS6KA5 ROPN1 ETV5 MBOAT1 HELZ2 ZCCHC9 BTC TOX2 IRF9 TIMP1 UBE4B ADD3 PFKP BAIAP2L1 RGS20 EPHB1 CHST7 TPST1 UBASH3B CCND1 METRNL DAB2 SERTAD2 CTDSPL UGCG NLGN1 CD24 IFIT3 MARCKS SERTAD4 CCL2 CST3 LRRFIP2 TMEM171 RHOB SYNJ2 RNF182 THYN1 MCUB TEX2 CPXM1 OSBPL10 DUSP1 CDC25B DAZ2 WNT5A HOXB8 MCM4 HMGB3 SNRPN PUDP MITF PLSCR3 GLDC SUV39H1 SLC20A1 PIK3CG SLC30A1 RARA PCDH7 TGFA ESRRG YIPF6 MFAP2 STX3 IFNGR1 PARP8 VLDLR MARCKSL1 RNF8 LPXN SLC35F2 MBP FOXRED2 AHNAK MID1 PAQR8 ALDH9A1 NRIP1 RAB17 PRKCA RPS24 ZDHHC14 SPRR2F SLC20A2 IRF7 GDF15 KRT17 SRPX SNTB1 PLIN2 IER5L ARL5A NOP56 ANXA1 SMAP2 ELOVL4 RAB31 KLHL24 CDH19 CYTH1 CCNO TNIP1 CDC42EP4 LRIG3 ANKRD11 PPARGC1A F11R AEN GAL3ST4 FSTL3 FAP SGK1 SHMT1 EVA1A UBE2F IRAK2 CITED1 P4HA2 NUAK1 PDGFD DBNDD1 ALOX5AP DAAM1 TLE1 FURIN NRP1 GNPDA1 OAS2 BHLHE40 TBX3 EPS8 EIF2AK2 PLPPR5 B4GALNT1 ASAP2 PCNX2 IFITM3 DUSP10 BLVRB ARFGAP3 TTC3 RBM47 IFI27 RRAGD ZBTB35 EVI2A SLC25A37 DIPK1A SLC45A3 RIN2 PLEKHG3 RASL10A STAT2 S100A2 LYRM7 GAD1 SPP1 ANXA10 ADCY1 SLC43A3 CITED2 PDLIM3 BTBD16 POU3F2 VCAN SUGP2 MAF FAM20C NPTX1 LRRK2 ASB9 IFIT2 GADD45A RUNX3 GPR68 F2R CNOT12 TIMM22 SNCA AMOT SPECC1 BNC2 GPM6B LHFPL2 YIPF5 LEF1 RNF125 HIF1A TNFRSF12A TPST2 ANXA5 SH3KBP1 CLN3 RALB SPRR2D DLX1 SMARCA2 CABLES1 DDR1 PYCARD MEX3B SCAMP3 RASD1 STRA6 FASTKD4 LSS RXRG PSAT1 MYO1B TAP1 CNIH3 TCF12 C7 GRB10 EYA4 GABBR2 ABCB9 TCFL5 CDC42SE1 NPC2 HLA-DMA HERC5 MINDY1 LIF ROPN1B GLIPR1 CTHRC1 VGLL4 TFPI2 KIAA2013 ACTN4 PNMA1 GEM GABARAPL1 CDCA7 ERCC1 INPP4B CKLF SMN1 CDK6 GPD1L SPHK1 OTULINL NT5DC2 JUN EGR2 ASNS ZYX CHRNA9 NETO2 IL1B GNG11 SNX10 TSKU CEACAM1 BTBD3 ST3GAL6 TIAM2 UBE2J1 PFKFB4 RNASET2 DCT SEMA5A FAR2 MXRA7 GNAI2 FOSB SH2B3 PPP1R15A YPEL5 MYO18A BCL6 ID3 MC1R GAS2L3 ENC1 NQO1 ADAM19 CCDC34 MYC CLPP TSPAN10 RAB40B MYOF PPM1F AGPS PCDH17 IGFBP6 NSG1 ABCF1 TMEM41B FRMD8 IER3 PPP1CB ANTXR2 ARFGAP1 DAZ4 FCMR LAPTM5 GYG2 CERT1 CYB5R2 LRRC8D HACL2 PARP9 EDNRB FBXO2 PTBP3 KANK1 S100A13 NKX3-1 SOX9 LTBP3 HFE ACO1 SLC16A6 SPIN4 PLEKHA2 BMPR2 CEBPD PODXL MPZL1 STEAP3 ETFB
